Source: Rummagene, which extracts columns of genes from supplementary tables. Genes are given as human symbols even where the study used another organism, and not in the table's order.

Genes (32): PAK4, JPH2, DUSP16, NET1, SH3PXD2A, BCL2, HNF4A, LIMK2, ACVR1B, AURKB, SLC4A1, GATA2, E2F2, H2AX, ZNF217, DHFR, FAF1, TRIB3, ST7L, DIAPH1, CDK4, RASA1, XIAP, ARHGAP19, PTPN9, MEN1, PTPRF, FGFR3, CCNA2, BCL2L11, SPRY2, FEN1
Column: fcell-02-00061.nxml--miR-24
Caption: true. In this review, miRNA targets validated in human cells are listed up (Table **1**)  Validated targets of miR-24, miR-125b, miR-195, and miR-214ASF1BBCL2L2β-cateninBIMCADM1CCL5CD276 (B7-H3)EZH2FGFR1GALNT7HDGFING4ITGA3LTFLZTS1MAP2K3MAPK8NRASPSMD10PTENTFAP2CTP53TWIST1UBE2IXBP1

Genes (32): TNFSF4, DICER1, BMPR1B, STARD13, FGFR2, ETS1, NCOR2, EPOR, MCL1, IL6R, BAK1, TET2, PGF, MUC1, ST18, ERBB3, ARID3B, PRDM1, CDH5, BCL2, IRF4, E2F3, EDN1, ERBB2, EPO, MMP13, LIN28B, BCL2L2, STAT3, LIN28A, SIRT7, TP53
Column: fcell-02-00061.nxml--miR-125b

Genes (19): CCNE1, BIRC5, ACVR2A, BCL2L2, CDK6, CCND1, BCL2, ARL2, WEE1, RAF1, CDC42, MYB, TAB3, VEGFA, SLC2A3, CDK4, VAV2, WNT7A, E2F3
Column: fcell-02-00061.nxml--miR-195

Genes (23): PTEN, MAP2K3, TP53, ASF1B, FGFR1, EZH2, BCL2L11, LTF, GALNT7, NRAS, HDGF, XBP1, TFAP2C, PSMD10, LZTS1, UBE2I, MAPK8, CCL5, ING4, TWIST1, ITGA3, BCL2L2, CADM1
Column: fcell-02-00061.nxml--miR-214

Paper: PMC4207049
